Gene lists read by software from the paper's tables and supplementary files (Rummagene). Names were converted to human gene symbols, whatever the organism studied; row order is not kept.

Genes (164): ABRAXAS1, ALKBH5, ATAD5, ATF7IP, BARD1, BEND7, BLM, BRCA1, BRCC3, CASP8AP2, CAVIN1, CBX2, CBX3, CENPB, CENPC, CENPH, CENPK, CENPN, CENPO, CENPP, CENPQ, CENPT, CHMP4A, CHMP4B, CHMP5, CWF19L2, DAXX, DDX24, DNTTIP2, E4F1, EBNA1BP2, EME1, ERCC1, ERCC4, EXOSC10, EXOSC2, EXOSC5, EXOSC9, FAM111A, FANCM, FTSJ3, GMEB1, GMEB2, H4C1, HDGFL2, HIC2, HIPK1, HSF2, IFI16, ITGB3BP, KCTD15, KIF18A, KIF23, KNOP1, LMNA, LMNB1, MACROH2A1, MAF, MCM10, MDC1, MIS18A, MIS18BP1, MKI67, MORC3, MPHOSPH6, MRE11, MTREX, MTUS1, MUS81, MZF1, NBN, NFATC2IP, NIFK, NSMCE1, NSMCE2, NSMCE3, NSMCE4A, PARP1, PATZ1, PIAS1, PIAS2, PIAS3, PIAS4, PML, RACGAP1, RAD18, RAD54L2, RBAK, RBBP8, RBM6, RIF1, RMI1, RNF111, RNF216, SAP30, SETX, SIMC1, SLF2, SLX4, SLX4IP, SMARCAD1, SMC1A, SMC5, SMC6, SP100, SRBD1, SUMO1, SUMO2, TARDBP, TDG, TENT4B, TERF2, TINF2, TOPORS, TP53, TP53BP1, TPX2, TSPYL2, UBA2, UIMC1, USP28, UTP18, WRN, ZBTB12, ZBTB17, ZBTB2, ZBTB3, ZBTB44, ZBTB5, ZBTB9, ZC3H11A, ZCCHC7, ZCCHC8, ZDBF2, ZFP62, ZFP64, ZKSCAN1, ZKSCAN2, ZKSCAN4, ZKSCAN8, ZMAT2, ZMIZ2, ZMYM5, ZNF106, ZNF12, ZNF142, ZNF160, ZNF24, ZNF263, ZNF296, ZNF318, ZNF35, ZNF446, ZNF462, ZNF473, ZNF48, ZNF496, ZNF639, ZNF668, ZNF697, ZNF710, ZNF836, ZSCAN21, ZSCAN31
Column: 41467_2019_11773_MOESM5_ESM.xlsx-Sheet1-Unnamed_3
Caption: To obtain global insight into the signaling by poly-SUMO**2**  Supplementary Data 2

Genes (1346): AAAS, ABCB10, ABCB7, ABCB8, ABCD1, ABCD3, ABCF2, ABHD12, ABHD16A, ABHD6, ABLIM1, ABRAXAS1, ACAD9, ACIN1, ACSL3, ACTN1, ACTN4, ADAM10, ADAM17, ADAM9, ADAR, ADISSP, ADNP, ADPGK, AFDN, AFG3L2, AGO2, AGPAT1, AGPAT2, AGPAT5, AGPS, AHCTF1, AHNAK, AHNAK2, ALCAM, ALDH3A2, ALG1, ALG2, ALG5, ALG8, ALG9, ALKBH5, AMFR, AMIGO2, ANAPC1, ANAPC4, ANO10, ANTXR1, AP1M1, AP2A1, AP2A2, AP2B1, AP2S1, AP3D1, AP3S1, APMAP, APOBEC3B, APTX, AQR, ARF4, ARID1B, ARID2, ARID4A, ARID4B, ARID5B, ARL1, ARL14EP, ARL6IP1, ARL6IP5, ARL6IP6, ARL8B, ARMC10, ASH1L, ASPH, ASPHD2, ATAD1, ATAD2, ATAD5, ATF7IP, ATL1, ATL2, ATL3, ATN1, ATP13A1, ATP1A1, ATP1B1, ATP1B3, ATP2A2, ATP2B1, ATP2B4, ATP2C1, ATP5MK, ATP5PB, ATP6AP1, ATP6AP2, ATP6V0D1, ATP6V1H, ATXN2, ATXN2L, AUP1, AUTS2, AXL, B4GALT1, B4GALT4, BABAM2, BAK1, BARD1, BAX, BAZ1B, BAZ2A, BBX, BCAM, BCAP29, BCAP31, BCL11B, BCL2L1, BCLAF1, BEND3, BEND7, BICC1, BLM, BMP1, BMP2K, BMS1, BNC2, BNIP1, BRCA1, BRCC3, BRD4, BRD7, BRD8, BSG, BST2, C14orf93, C1GALT1C1, C1orf35, C5orf15, CA12, CA2, CADM1, CADM3, CADM4, CAMLG, CAND1, CANT1, CANX, CAPN1, CARS2, CASK, CASP8AP2, CAT, CAV1, CAV2, CAVIN1, CAVIN2, CBLL1, CBX1, CBX2, CBX3, CBX4, CCAR1, CCAR2, CCDC47, CCNC, CCNL1, CCNT1, CCNT2, CCSER2, CCT8, CD151, CD276, CD44, CD46, CD47, CD59, CD63, CD70, CD81, CD9, CDC42, CDH2, CDIPT, CDK12, CDS2, CEBPZ, CEMIP2, CENPB, CENPC, CENPH, CENPI, CENPK, CENPL, CENPN, CENPO, CENPP, CENPQ, CENPT, CERS2, CERS6, CHD1, CHD2, CHD4, CHD8, CHERP, CHMP4A, CHMP4B, CHMP5, CHST4, CIZ1, CKAP4, CKAP5, CLASP1, CLCC1, CLDND1, CLK1, CLK3, CLN6, CLPTM1, CLPTM1L, CLTC, CNOT1, CNTNAP1, COIL, COMT, COPA, COPB1, COPZ1, COX15, COX18, COX4I1, CPD, CPSF3, CPSF7, CREB5, CRELD1, CS, CSE1L, CSPG4, CSTA, CTCF, CTNNB1, CUX1, CWF19L2, CXADR, CYB5B, CYB5R3, CYBC1, CYC1, CYCS, CYFIP1, CYFIP2, CYP20A1, CYP51A1, CYRIB, DAD1, DAG1, DAGLB, DAXX, DCAF1, DCBLD2, DCD, DCLRE1A, DDB2, DDOST, DDRGK1, DDX18, DDX21, DDX23, DDX24, DDX42, DEGS1, DERL1, DHCR7, DHRS7, DHX15, DHX30, DHX9, DIPK1A, DKC1, DMD, DNAAF5, DNAJB12, DNAJC1, DNAJC10, DNAJC13, DNAJC16, DNAJC8, DNTTIP2, DOCK7, DPF2, DPY19L1, DSC1, DSG2, DUSP11, DYRK1A, E4F1, EBNA1BP2, EBP, EEF1G, EEF2, EFNB1, EFTUD2, EHMT1, EIF3E, EIF3L, EIF4A3, EIF4G1, ELMOD2, ELOVL1, ELOVL5, EMC1, EMC3, EMC4, EMC6, EMD, EME1, ENPP4, EPHB2, EPHB4, EPHX1, EPM2AIP1, ERC2, ERCC1, ERCC4, ERG28, ERGIC1, ERGIC2, ERGIC3, ERLIN1, ERMP1, ESYT1, ESYT2, ETV6, EXOC4, EXOSC10, EXOSC2, EXOSC5, EXOSC9, EXT2, F3, FADS1, FADS2, FADS3, FAF2, FAM111A, FAM162A, FAM20B, FAM234A, FAM241B, FAM3C, FAM76B, FANCD2, FANCI, FANCM, FAP, FAR1, FARS2, FASN, FASTKD1, FASTKD2, FASTKD4, FASTKD5, FDFT1, FDPS, FLG, FLG2, FLNA, FLNC, FLOT1, FLOT2, FLYWCH1, FNDC3A, FNDC3B, FOXG1, FTSJ3, FUT8, GALNT1, GALNT14, GALNT2, GALNT7, GANAB, GAPDH, GBE1, GDPD1, GEMIN4, GEMIN5, GGCX, GHDC, GHITM, GJA1, GLE1, GLG1, GLT8D2, GLYR1, GMEB1, GMEB2, GNAI2, GNAS, GNPAT, GOLGA5, GOLGA7, GOLGB1, GOLT1B, GOSR2, GPAA1, GPAM, GPAT4, GPATCH8, GPC1, GPC6, GPI, GPR180, GPRC5A, GPX8, GRAMD1A, GTF2H4, GTF2I, GTF2IRD1, GTF3C3, GTF3C4, GTPBP4, H1-0, H1-2, H2AC21, H4C1, HACD2, HACD3, HACL2, HDAC1, HDGFL2, HDX, HEATR1, HERC4, HIC2, HIP1R, HIPK1, HK1, HLA-A, HLA-B, HLA-C, HM13, HMBOX1, HMOX1, HMOX2, HNRNPA2B1, HNRNPC, HNRNPL, HNRNPM, HNRNPR, HNRNPU, HNRNPUL1, HOXA1, HP1BP3, HRC, HRNR, HSD17B11, HSD17B12, HSD17B7, HSDL1, HSF1, HSF2, HSP90AA1, HSP90AB1, HSP90B1, IARS1, IARS2, ICMT, IER3IP1, IFI16, IGF1R, IGSF3, IGSF8, ILF2, INPP5K, INTS15, INTS2, INTS3, INTS5, IPO4, IPO5, IPO7, IPO8, IPO9, IQSEC1, ITGA2, ITGA3, ITGA5, ITGA6, ITGAV, ITGB1, ITGB3BP, ITGB5, ITM2C, ITPRIP, JAGN1, JAM3, JMJD1C, JUP, KCNN4, KCTD15, KDM5B, KHDRBS1, KIAA1958, KIF18A, KIF23, KIFAP3, KIRREL1, KNOP1, KPNA2, KPNB1, KRT1, KRT10, KRT14, KRT16, KRT2, KRT5, KRT6A, KRT6B, KRT9, KTN1, L1CAM, L3MBTL2, LAMB2, LAMP1, LAMP2, LANCL1, LAS1L, LBR, LCLAT1, LDHA, LDHB, LDLR, LEMD2, LEMD3, LETM1, LETMD1, LGALS1, LGALS3BP, LMAN1, LMAN2, LMAN2L, LMNA, LMNB1, LMNB2, LNPEP, LOXL4, LPCAT1, LPCAT3, LPCAT4, LPGAT1, LRCH1, LRPAP1, LRPPRC, LRRC4B, LRRC59, LSR, LSS, LTAP1, M6PR, MACF1, MACROH2A1, MAD2L1, MAF, MAFA, MAGEA1, MAGEC1, MAGT1, MAN1A1, MAN1A2, MAN1B1, MAN2A1, MATR3, MAVS, MAZ, MBD1, MBIP, MBOAT2, MBOAT7, MCAM, MCAT, MCM10, MCU, MCUB, MDC1, MEAK7, MECP2, MED16, MED23, MED24, MEPCE, METTL17, MFN1, MFN2, MGA, MGAT1, MGAT2, MGST3, MIA3, MICAL2, MIS18A, MIS18BP1, MKI67, MLEC, MMGT1, MMP14, MOGS, MORC2, MORC3, MORF4L1, MOSPD2, MPHOSPH10, MPHOSPH6, MPZL1, MRC2, MRE11, MRS2, MSANTD4, MSMO1, MT-CO2, MTCH1, MTCH2, MTDH, MTPAP, MTREX, MTUS1, MTX1, MUS81, MVP, MXRA8, MYBBP1A, MYH9, MYO1C, MYOF, MZF1, NACC1, NACC2, NAF1, NAT10, NBN, NCAM1, NCAPD2, NCAPG2, NCBP1, NCEH1, NCKAP1, NCLN, NCOR2, NCSTN, NDUFA9, NDUFB11, NDUFB3, NDUFB5, NDUFB8, NDUFS2, NELFB, NEMP1, NEO1, NFASC, NFATC2IP, NFIL3, NFRKB, NFXL1, NHP2, NIFK, NKD1, NKD2, NKTR, NLK, NNT, NOC2L, NOC3L, NOC4L, NOL11, NOL6, NOLC1, NOM1, NONO, NOP14, NOP2, NOP56, NOP58, NOP9, NOTCH2, NPAT, NPC1, NPM1, NR4A3, NRP1, NSDHL, NSMCE1, NSMCE2, NSMCE3, NSMCE4A, NUCLEOLIN, NUFIP2, NUP107, NUP155, NUP160, NUP188, NUP205, NUP210, NUP43, NUP85, NUP93, NUS1, ODR4, OMA1, ONECUT1, ORC2, ORC3, ORC5, OSBPL8, OTULINL, OXA1L, PAFAH1B3, PAM, PARL, PARP1, PARVA, PATZ1, PBRM1, PBXIP1, PCDHB5, PCF11, PCID2, PCYOX1, PDGFRB, PDIA6, PDS5A, PDS5B, PELP1, PES1, PEX11B, PEX13, PEX16, PEX2, PEX3, PGRMC1, PGRMC2, PHB1, PHB2, PHC2, PHF10, PHF11, PHF12, PHF6, PHIP, PIAS1, PIAS2, PIAS3, PIAS4, PIGG, PIGK, PIGS, PIGU, PIP4P1, PLD1, PLEC, PLOD1, PLOD3, PLP2, PLRG1, PLXNB2, PML, PNKD, PNN, PODXL, POGZ, POLR1G, POLR3D, POLR3E, POR, PPHLN1, PPP1R10, PPP2R5E, PPP4R3A, PPP4R3B, PPP6R3, PRAF2, PRDM2, PREB, PRICKLE3, PRKDC, PROCR, PRORP, PRP4K, PRPF38A, PRPF38B, PRPF40A, PRPF8, PSAP, PSMD1, PSMD3, PSMD6, PTBP1, PTCD3, PTDSS1, PTGFRN, PTK7, PTPRG, PTPRK, PTRH2, PVR, PWP2, PWWP3B, PXMP2, QSOX2, RAB10, RAB11B, RAB11FIP5, RAB14, RAB18, RAB1A, RAB21, RAB27A, RAB2A, RAB32, RAB34, RAB35, RAB5C, RAB7A, RAB8A, RAB8B, RABAC1, RABGGTB, RACGAP1, RAD18, RAD54L2, RANBP2, RANGAP1, RARS1, RB1, RBAK, RBBP6, RBBP8, RBM12B, RBM15B, RBM22, RBM25, RBM27, RBM33, RBM6, RBM7, RCOR1, RDH11, REEP3, REEP4, REEP5, REEP6, RELL1, RER1, RERE, RESF1, RETREG3, RETSAT, RFX1, RHNO1, RHOG, RHOT2, RIF1, RLF, RMI1, RMND1, RMP64, RNF111, RNF2, RNF216, RNF5, RPL10A, RPL13, RPL15, RPL18, RPL21, RPL23A, RPL24, RPL27A, RPL3, RPL4, RPL6, RPL7A, RPL8, RPN1, RPN2, RRBP1, RREB1, RRP1, RRP12, RRP1B, RSBN1, RSF1, RSL1D1, RTN1, RTN3, RTN4, RUSF1, RUVBL1, S100A7, SACM1L, SAFB, SAFB2, SALL1, SAP18, SAP30, SART1, SATB2, SBSN, SCAMP2, SCAMP3, SCAP, SCARB1, SCARB2, SCCPDH, SCD, SCD5, SCFD2, SCML2, SDAD1, SDC1, SDF2, SDF2L1, SDHC, SEC11A, SEC22A, SEC22B, SEC61A1, SEC61B, SEC62, SEC63, SEL1L, SELENOT, SENP1, SETDB1, SETX, SF1, SF3A2, SF3B1, SF3B2, SF3B3, SF3B4, SFPQ, SFXN1, SGPL1, SGPP1, SHANK1, SIGMAR1, SIMC1, SIN3A, SKIL, SLC12A2, SLC16A1, SLC1A4, SLC1A5, SLC25A1, SLC25A16, SLC25A3, SLC25A5, SLC27A1, SLC27A4, SLC2A1, SLC30A1, SLC30A5, SLC30A7, SLC30A9, SLC33A1, SLC35D1, SLC35E1, SLC38A2, SLC39A10, SLC39A11, SLC39A14, SLC39A6, SLC39A7, SLC39A9, SLC3A2, SLC4A7, SLC75A1, SLC7A5, SLF2, SLFN5, SLTM, SLX4, SLX4IP, SMARCA5, SMARCAD1, SMARCB1, SMARCC1, SMARCC2, SMARCE1, SMC1A, SMC3, SMC5, SMC6, SMCHD1, SMPD4, SMTN, SNIP1, SNRNP200, SNW1, SOAT1, SOD2, SOWAHC, SP100, SP110, SPCS1, SPCS2, SPCS3, SPINDOC, SPPL2A, SPRTN, SPTAN1, SPTBN1, SPTLC1, SQLE, SQSTM1, SRBD1, SREBF2, SRPRB, SRRM1, SRRM2, SSR1, SSR3, SSR4, STAG2, STAT1, STEAP3, STIM1, STOM, STRIP1, STT3A, STT3B, STX12, STX18, STX3, STX4, STX5, STX6, STX7, STX8, SUMO1, SUMO2, SUMO3, SUN1, SUN2, SUPT16H, SUPT5H, SUPT6H, SUPT7L, SURF4, SYMPK, SYPL1, SYVN1, TAF2, TAP1, TAP2, TAPBP, TARDBP, TBC1D10B, TBC1D15, TBC1D2, TBC1D20, TBC1D23, TBC1D24, TBC1D5, TBCD, TBL3, TCF20, TCOF1, TDG, TEAD1, TECR, TENM3, TENT4B, TERF1, TERF2, TERF2IP, TEX10, TEX2, TEX264, TFB2M, TFIP11, TFRC, TGM2, THOC1, THOC2, THRAP3, THY1, TIMM21, TIMM44, TINF2, TM9SF3, TM9SF4, TMCO1, TMED1, TMED10, TMED2, TMED5, TMED9, TMEM106B, TMEM109, TMEM165, TMEM201, TMEM205, TMEM209, TMEM214, TMEM245, TMEM33, TMEM38B, TMEM41A, TMEM41B, TMEM43, TMEM65, TMEM9, TMEM97, TMPO, TMT1A, TMTC3, TMUB1, TMUB2, TMX1, TMX2, TMX3, TMX4, TNPO1, TNPO3, TOP1, TOP2A, TOP2B, TOPORS, TP53, TP53BP1, TP53I11, TPBG, TPX2, TRA2A, TRAM1, TRIM24, TRIM25, TRIM28, TRIM33, TRIM59, TRIP12, TSN, TSPAN9, TSPO, TSPYL2, TTYH3, TUSC3, TXNDC12, TXNDC15, TYW1, U2SURP, UBA2, UBAC2, UBE2I, UBE4A, UBE4B, UGGT1, UGT8, UIMC1, UNC93B1, UQCC1, UQCRQ, URB2, USE1, USO1, USP13, USP28, USP34, USP39, USP42, USP6NL, USP7, UTP18, UTP4, VAC14, VAMP5, VAMP7, VAPA, VAPB, VARS2, VAT1, VDAC1, VDAC2, VDAC3, VEZF1, VGLL3, VIM, VIRMA, VKORC1L1, VMA21, VMP1, VPS35, VPS52, VRK2, VTI1A, VTI1B, WASHC5, WDR1, WDR18, WDR3, WDR33, WDR36, WDR43, WDR75, WFS1, WIZ, WLS, WRN, XIRP2, XPC, XPO1, XPO5, XPO7, XPOT, XRCC5, XRCC6, YEATS2, YIF1A, YIF1B, YIPF3, YIPF4, YIPF5, YME1L1, YTHDC1, YY1, YY2, ZBTB1, ZBTB10, ZBTB12, ZBTB14, ZBTB17, ZBTB2, ZBTB20, ZBTB21, ZBTB25, ZBTB26, ZBTB3, ZBTB33, ZBTB34, ZBTB37, ZBTB38, ZBTB39, ZBTB4, ZBTB43, ZBTB44, ZBTB48, ZBTB5, ZBTB6, ZBTB8A, ZBTB9, ZC3H11A, ZC3H14, ZC3H18, ZCCHC7, ZCCHC8, ZDBF2, ZEB1, ZFC3H1, ZFP62, ZFP64, ZFPL1, ZFYVE27, ZHX1, ZHX2, ZKSCAN1, ZKSCAN2, ZKSCAN4, ZKSCAN5, ZKSCAN8, ZMAT2, ZMIZ2, ZMPSTE24, ZMYM1, ZMYM2, ZMYM4, ZMYM5, ZMYND11, ZMYND8, ZNF106, ZNF107, ZNF12, ZNF142, ZNF146, ZNF148, ZNF160, ZNF174, ZNF184, ZNF189, ZNF202, ZNF24, ZNF250, ZNF263, ZNF280B, ZNF280C, ZNF280D, ZNF281, ZNF296, ZNF316, ZNF318, ZNF326, ZNF35, ZNF384, ZNF397, ZNF408, ZNF445, ZNF446, ZNF451, ZNF460, ZNF462, ZNF467, ZNF473, ZNF48, ZNF496, ZNF512, ZNF518A, ZNF532, ZNF555, ZNF572, ZNF574, ZNF579, ZNF597, ZNF608, ZNF609, ZNF618, ZNF629, ZNF638, ZNF639, ZNF644, ZNF646, ZNF652, ZNF668, ZNF687, ZNF697, ZNF7, ZNF710, ZNF711, ZNF770, ZNF771, ZNF775, ZNF777, ZNF800, ZNF827, ZNF836, ZSCAN21, ZSCAN31, ZZZ3
Column: 41467_2019_11773_MOESM4_ESM.xlsx-1-Unnamed_3
Caption: independent shRNAs in a label-free quantitative proteomics approach (Fig. 2a). U2OS cells stably expressing His**1**  Supplementary Data 1

Genes (1585): A2M, AAAS, ABCB10, ABCB7, ABCB8, ABCD1, ABCD3, ABCF2, ABHD12, ABHD16A, ABHD6, ABLIM1, ABRAXAS1, ACAD9, ACIN1, ACSL3, ACTN1, ACTN4, ADAM10, ADAM17, ADAM9, ADAR, ADISSP, ADNP, ADPGK, AFDN, AFG3L2, AGO2, AGPAT1, AGPAT2, AGPAT5, AGPS, AGTRAP, AHCTF1, AHNAK, AHNAK2, ALB, ALCAM, ALDH3A2, ALG1, ALG11, ALG2, ALG3, ALG5, ALG6, ALG8, ALG9, ALKBH5, AMFR, AMIGO2, ANAPC1, ANAPC4, ANO10, ANTXR1, AP1M1, AP2A1, AP2A2, AP2B1, AP2S1, AP3D1, AP3S1, APMAP, APOA1, APOBEC3B, APOBEC3D, APOBEC3F, APOD, APTX, AQR, ARF4, ARG1, ARID1B, ARID2, ARID4A, ARID4B, ARID5B, ARK2N, ARL1, ARL14EP, ARL6IP1, ARL6IP5, ARL6IP6, ARL8B, ARMC10, ARMCX2, ASH1L, ASPH, ASPHD2, ATAD1, ATAD2, ATAD5, ATF7IP, ATL1, ATL2, ATL3, ATN1, ATP11A, ATP13A1, ATP1A1, ATP1B1, ATP1B3, ATP2A2, ATP2B1, ATP2B4, ATP2C1, ATP5MK, ATP5PB, ATP6AP1, ATP6AP2, ATP6V0C, ATP6V0D1, ATP6V1H, ATRAID, ATXN2, ATXN2L, AUP1, AUTS2, AXL, AZGP1, B4GALT1, B4GALT4, BABAM2, BAK1, BARD1, BAX, BAZ1B, BAZ2A, BBX, BCAM, BCAP29, BCAP31, BCL11B, BCL2L1, BCLAF1, BEND3, BEND7, BICC1, BLM, BMP1, BMP2K, BMS1, BNC2, BNIP1, BRCA1, BRCC3, BRD4, BRD7, BRD8, BRI3BP, BRIX1, BSG, BST2, C14orf93, C1GALT1, C1GALT1C1, C1orf35, C3, C5orf15, C6orf120, C6orf132, CA12, CA2, CACHD1, CADM1, CADM3, CADM4, CALML5, CAMLG, CAND1, CANT1, CANX, CAPN1, CARS2, CASK, CASP14, CASP8AP2, CAT, CAV1, CAV2, CAVIN1, CAVIN2, CBLL1, CBX1, CBX2, CBX3, CBX4, CCAR1, CCAR2, CCDC47, CCNC, CCNL1, CCNT1, CCNT2, CCSER2, CCT8, CD151, CD276, CD40, CD44, CD46, CD47, CD59, CD63, CD70, CD81, CD9, CDC42, CDC50A, CDH2, CDIPT, CDK12, CDS2, CDSN, CEBPZ, CELSR1, CEMIP2, CENPB, CENPC, CENPF, CENPH, CENPI, CENPK, CENPL, CENPN, CENPO, CENPP, CENPQ, CENPT, CERS2, CERS6, CGNL1, CHD1, CHD2, CHD4, CHD8, CHERP, CHMP2A, CHMP2B, CHMP4A, CHMP4B, CHMP5, CHST12, CHST4, CIP2A, CISD2, CIZ1, CKAP4, CKAP5, CLASP1, CLCC1, CLDND1, CLK1, CLK3, CLN6, CLPTM1, CLPTM1L, CLTC, CLTCL1, CNOT1, CNTNAP1, COIL, COL24A1, COMT, COPA, COPB1, COPS3, COPZ1, COX15, COX18, COX20, COX4I1, CPD, CPSF3, CPSF7, CREB5, CRELD1, CRISPLD1, CS, CSE1L, CSPG4, CSTA, CTCF, CTDNEP1, CTNNB1, CUL4B, CUX1, CWF19L2, CXADR, CYB561D2, CYB5B, CYB5R3, CYBC1, CYBRD1, CYC1, CYCS, CYFIP1, CYFIP2, CYP20A1, CYP51A1, CYRIB, DAD1, DAG1, DAGLB, DAXX, DCAF1, DCBLD2, DCD, DCLRE1A, DDB1, DDB2, DDOST, DDRGK1, DDX18, DDX21, DDX23, DDX24, DDX42, DDX50, DEGS1, DERL1, DGAT1, DGCR8, DHCR7, DHRS7, DHX15, DHX30, DHX9, DIPK1A, DKC1, DMD, DNAAF5, DNAJB12, DNAJC1, DNAJC10, DNAJC13, DNAJC16, DNAJC30, DNAJC5, DNAJC8, DNTTIP2, DOCK7, DPF2, DPY19L1, DROSHA, DSC1, DSG1, DSG2, DSP, DUSP11, DYRK1A, E4F1, EBNA1BP2, EBP, EEF1G, EEF2, EFNB1, EFR3A, EFTUD2, EHMT1, EI24, EIF3E, EIF3L, EIF4A3, EIF4G1, ELMOD2, ELOVL1, ELOVL5, EMC1, EMC3, EMC4, EMC6, EMD, EME1, ENPP4, EPHA2, EPHB2, EPHB4, EPHX1, EPM2AIP1, EPRS1, ERAP1, ERC2, ERCC1, ERCC4, ERG28, ERGIC1, ERGIC2, ERGIC3, ERLIN1, ERMP1, ESYT1, ESYT2, ETV6, EXOC4, EXOC6B, EXOSC10, EXOSC2, EXOSC5, EXOSC9, EXT2, EZHIP, F3, FABP5, FADS1, FADS2, FADS3, FAF2, FAM111A, FAM162A, FAM20B, FAM234A, FAM241A, FAM241B, FAM3C, FAM76B, FANCD2, FANCI, FANCM, FAP, FAR1, FARS2, FASN, FASTKD1, FASTKD2, FASTKD4, FASTKD5, FBXO11, FDFT1, FDPS, FGA, FGB, FGFRL1, FGG, FITM2, FLG, FLG2, FLNA, FLNB, FLNC, FLOT1, FLOT2, FLYWCH1, FNDC3A, FNDC3B, FOSL2, FOXG1, FTSJ3, FUT8, GALNT1, GALNT14, GALNT2, GALNT7, GANAB, GAPDH, GBE1, GCN1, GDE1, GDPD1, GEMIN4, GEMIN5, GET4, GGCT, GGCX, GHDC, GHITM, GJA1, GLE1, GLG1, GLIPR1, GLT8D1, GLT8D2, GLYR1, GMEB1, GMEB2, GNAI2, GNAS, GNPAT, GOLGA5, GOLGA7, GOLGB1, GOLIM4, GOLT1B, GOSR1, GOSR2, GPAA1, GPAM, GPAT4, GPATCH8, GPC1, GPC6, GPI, GPR180, GPRC5A, GPX8, GRAMD1A, GTF2H4, GTF2I, GTF2IRD1, GTF3C1, GTF3C3, GTF3C4, GTPBP4, H1-0, H1-2, H2AC21, H4C1, H6PD, HACD2, HACD3, HACL2, HAT1, HDAC1, HDGFL2, HDX, HEATR1, HERC4, HIC2, HIP1R, HIPK1, HK1, HLA-A, HLA-B, HLA-C, HLA-G, HM13, HMBOX1, HMOX1, HMOX2, HNRNPA2B1, HNRNPC, HNRNPL, HNRNPM, HNRNPR, HNRNPU, HNRNPUL1, HOXA1, HP, HP1BP3, HPX, HRC, HRNR, HSD17B11, HSD17B12, HSD17B7, HSDL1, HSF1, HSF2, HSP90AA1, HSP90AB1, HSP90B1, IARS1, IARS2, ICMT, IER3IP1, IFI16, IGF1R, IGF2BP2, IGF2R, IGSF3, IGSF8, ILF2, ILF3, INPP5K, INTS15, INTS2, INTS3, INTS5, INTS8, IPO4, IPO5, IPO7, IPO8, IPO9, IQSEC1, IQSEC2, ITFG1, ITGA2, ITGA3, ITGA5, ITGA6, ITGAV, ITGB1, ITGB3BP, ITGB5, ITM2C, ITPRIP, JAGN1, JAM3, JMJD1C, JUN, JUP, KCNN4, KCTD15, KDELR2, KDM2B, KDM5B, KHDRBS1, KIAA1958, KIF18A, KIF23, KIFAP3, KIRREL1, KNOP1, KPNA2, KPNB1, KRT1, KRT10, KRT14, KRT16, KRT17, KRT2, KRT26, KRT5, KRT6A, KRT6B, KRT76, KRT78, KRT9, KRTCAP2, KTN1, L1CAM, L3MBTL2, LAMB2, LAMP1, LAMP2, LANCL1, LAS1L, LAYN, LBR, LCLAT1, LDHA, LDHB, LDLR, LEMD2, LEMD3, LETM1, LETMD1, LGALS1, LGALS3BP, LMAN1, LMAN2, LMAN2L, LMF2, LMNA, LMNB1, LMNB2, LNPEP, LOXL4, LPCAT1, LPCAT3, LPCAT4, LPGAT1, LRCH1, LRP1B, LRPAP1, LRPPRC, LRRC4B, LRRC59, LRRC8C, LRRC8E, LSR, LSS, LTAP1, LYSMD3, M6PR, MACF1, MACROH2A1, MAD2L1, MAF, MAFA, MAFB, MAGEA1, MAGEC1, MAGT1, MAN1A1, MAN1A2, MAN1B1, MAN2A1, MATR3, MAU2, MAVS, MAZ, MBD1, MBIP, MBOAT2, MBOAT7, MCAM, MCAT, MCM10, MCU, MCUB, MDC1, MEAK7, MECP2, MED16, MED23, MED24, MEIS1, MEPCE, METTL17, MFN1, MFN2, MGA, MGAT1, MGAT2, MGST1, MGST3, MIA2, MIA3, MICAL2, MIS18A, MIS18BP1, MKI67, MLEC, MMGT1, MMP14, MOGS, MORC2, MORC3, MORF4L1, MORF4L2, MOSPD2, MPHOSPH10, MPHOSPH6, MPZL1, MRC2, MRE11, MRPS27, MRS2, MSANTD3, MSANTD4, MSMO1, MT-ATP6, MT-CO2, MT-CO3, MT-ND4, MT-ND5, MTCH1, MTCH2, MTDH, MTPAP, MTREX, MTUS1, MTX1, MUS81, MVP, MXRA8, MYBBP1A, MYH15, MYH9, MYO1B, MYO1C, MYOF, MZF1, NAA35, NACC1, NACC2, NAF1, NAT10, NBN, NCAM1, NCAPD2, NCAPG, NCAPG2, NCAPH2, NCBP1, NCEH1, NCKAP1, NCLN, NCOR2, NCSTN, NDC1, NDUFA9, NDUFB11, NDUFB3, NDUFB5, NDUFB8, NDUFS2, NELFB, NEMP1, NEO1, NFASC, NFATC2IP, NFIL3, NFRKB, NFXL1, NHP2, NIFK, NINJ1, NKD1, NKD2, NKTR, NLK, NNT, NOC2L, NOC3L, NOC4L, NOL11, NOL6, NOLC1, NOM1, NONO, NOP14, NOP2, NOP56, NOP58, NOP9, NOTCH2, NPAT, NPC1, NPM1, NR2C2, NR4A3, NRP1, NSDHL, NSMCE1, NSMCE2, NSMCE3, NSMCE4A, NUCLEOLIN, NUFIP2, NUP107, NUP155, NUP160, NUP188, NUP205, NUP210, NUP43, NUP85, NUP93, NUS1, NUSAP1, ODR4, OMA1, ONECUT1, ORC2, ORC3, ORC5, OSBPL8, OSTC, OTULINL, OXA1L, PAFAH1B3, PAM, PANX1, PARL, PARP1, PARP16, PARVA, PATZ1, PBRM1, PBXIP1, PCDHB5, PCF11, PCID2, PCNA, PCYOX1, PDGFRB, PDIA6, PDS5A, PDS5B, PELP1, PES1, PEX11B, PEX12, PEX13, PEX16, PEX2, PEX3, PGRMC1, PGRMC2, PHB1, PHB2, PHC2, PHF10, PHF11, PHF12, PHF6, PHIP, PHLDA1, PIAS1, PIAS2, PIAS3, PIAS4, PIGG, PIGK, PIGS, PIGT, PIGU, PIGX, PIP, PIP4P1, PLD1, PLEC, PLOD1, PLOD3, PLP2, PLRG1, PLXNB2, PML, PNKD, PNN, PNPLA6, PODXL, POGZ, POLR1G, POLR2A, POLR3D, POLR3E, POR, PPHLN1, PPIG, PPP1R10, PPP2R5E, PPP4R3A, PPP4R3B, PPP6R3, PRAF2, PRDM2, PREB, PRICKLE3, PRKDC, PRNP, PROCR, PRORP, PROX1, PRP4K, PRPF38A, PRPF38B, PRPF40A, PRPF8, PRSS3, PSAP, PSMD1, PSMD3, PSMD6, PTBP1, PTCD2, PTCD3, PTDSS1, PTGFRN, PTGIS, PTK7, PTPRG, PTPRK, PTRH2, PUF60, PVR, PWP2, PWWP3B, PXMP2, QSOX2, RAB10, RAB11A, RAB11B, RAB11FIP5, RAB14, RAB18, RAB1A, RAB1B, RAB21, RAB27A, RAB2A, RAB32, RAB34, RAB35, RAB3A, RAB4B, RAB5C, RAB5IF, RAB7A, RAB8A, RAB8B, RABAC1, RABGGTB, RACGAP1, RAD18, RAD21, RAD51AP1, RAD54L2, RANBP2, RANBP6, RANGAP1, RARS1, RB1, RBAK, RBBP6, RBBP8, RBM12B, RBM15B, RBM22, RBM25, RBM27, RBM33, RBM6, RBM7, RCOR1, RDH11, REEP3, REEP4, REEP5, REEP6, RELL1, RER1, RERE, RESF1, RETREG3, RETSAT, RFT1, RFX1, RGS3, RHNO1, RHOBTB3, RHOG, RHOT2, RIF1, RLF, RMI1, RMND1, RMP64, RNF111, RNF2, RNF216, RNF5, RNPS1, ROBO1, RPL10A, RPL13, RPL14, RPL15, RPL18, RPL19, RPL21, RPL23A, RPL24, RPL27A, RPL3, RPL35, RPL4, RPL6, RPL7A, RPL8, RPN1, RPN2, RPS6KA3, RPS8, RPTOR, RRBP1, RREB1, RRP1, RRP12, RRP1B, RSBN1, RSF1, RSL1D1, RTN1, RTN3, RTN4, RUSF1, RUVBL1, S100A2, S100A7, S100A8, S100A9, SACM1L, SAE1, SAFB, SAFB2, SALL1, SAP130, SAP18, SAP30, SART1, SATB2, SBSN, SCAMP1, SCAMP2, SCAMP3, SCAMP4, SCAP, SCARB1, SCARB2, SCCPDH, SCD, SCD5, SCFD2, SCML2, SDAD1, SDC1, SDF2, SDF2L1, SDHC, SEC11A, SEC22A, SEC22B, SEC61A1, SEC61B, SEC62, SEC63, SEL1L, SELENOI, SELENOS, SELENOT, SEMA4C, SENP1, SERPINA1, SETDB1, SETX, SF1, SF3A1, SF3A2, SF3B1, SF3B2, SF3B3, SF3B4, SFPQ, SFXN1, SGPL1, SGPP1, SH3KBP1, SHANK1, SIGMAR1, SIMC1, SIN3A, SKIL, SLC12A2, SLC16A1, SLC1A4, SLC1A5, SLC25A1, SLC25A16, SLC25A17, SLC25A3, SLC25A4, SLC25A5, SLC27A1, SLC27A4, SLC29A1, SLC2A1, SLC30A1, SLC30A5, SLC30A7, SLC30A9, SLC33A1, SLC35B4, SLC35D1, SLC35E1, SLC35F6, SLC38A2, SLC39A10, SLC39A11, SLC39A14, SLC39A6, SLC39A7, SLC39A9, SLC3A2, SLC4A7, SLC5A6, SLC67A1, SLC75A1, SLC7A1, SLC7A5, SLF2, SLFN5, SLTM, SLX4, SLX4IP, SMARCA5, SMARCAD1, SMARCB1, SMARCC1, SMARCC2, SMARCE1, SMC1A, SMC3, SMC5, SMC6, SMCHD1, SMPD2, SMPD4, SMPDL3B, SMTN, SNIP1, SNRNP200, SNW1, SOAT1, SOD2, SOWAHC, SOX21, SP100, SP110, SP140L, SP3, SPCS1, SPCS2, SPCS3, SPINDOC, SPPL2A, SPRTN, SPTAN1, SPTBN1, SPTLC1, SPTLC2, SPTY2D1, SQLE, SQSTM1, SRBD1, SREBF2, SRPRB, SRRM1, SRRM2, SSR1, SSR3, SSR4, STAG2, STAT1, STEAP3, STIM1, STOM, STRIP1, STT3A, STT3B, STX12, STX18, STX3, STX4, STX5, STX6, STX7, STX8, SUMO1, SUMO2, SUMO3, SUN1, SUN2, SUPT16H, SUPT5H, SUPT6H, SUPT7L, SURF4, SYMPK, SYNE1, SYPL1, SYVN1, TAF2, TAP1, TAP2, TAPBP, TARDBP, TARS1, TBC1D10B, TBC1D15, TBC1D2, TBC1D20, TBC1D23, TBC1D24, TBC1D5, TBCD, TBL3, TCF20, TCOF1, TDG, TDP1, TEAD1, TECR, TENM3, TENT4B, TERF1, TERF2, TERF2IP, TEX10, TEX2, TEX264, TF, TFB2M, TFIP11, TFRC, TGM2, THAP12, THOC1, THOC2, THRAP3, THY1, TIMM21, TIMM44, TINF2, TM9SF3, TM9SF4, TMCO1, TMED1, TMED10, TMED2, TMED5, TMED9, TMEM106B, TMEM109, TMEM120B, TMEM123, TMEM160, TMEM165, TMEM167B, TMEM201, TMEM205, TMEM209, TMEM214, TMEM237, TMEM245, TMEM258, TMEM33, TMEM38B, TMEM39A, TMEM41A, TMEM41B, TMEM43, TMEM65, TMEM9, TMEM97, TMPO, TMPPE, TMT1A, TMT1B, TMTC3, TMUB1, TMUB2, TMX1, TMX2, TMX3, TMX4, TNFRSF10B, TNPO1, TNPO3, TOP1, TOP1MT, TOP2A, TOP2B, TOPORS, TOR1AIP2, TP53, TP53BP1, TP53I11, TPBG, TPX2, TRA2A, TRAM1, TRAM2, TRIM24, TRIM25, TRIM28, TRIM33, TRIM41, TRIM59, TRIP12, TRMT1L, TSLIG3A, TSN, TSPAN4, TSPAN9, TSPO, TSPYL2, TTYH3, TUSC3, TXN, TXNDC12, TXNDC15, TYW1, U2SURP, UBA2, UBAC2, UBE2I, UBE4A, UBE4B, UBR2, UGGT1, UGT8, UIMC1, UNC93B1, UQCC1, UQCRQ, URB2, USE1, USO1, USP13, USP28, USP34, USP39, USP42, USP6NL, USP7, UTP18, UTP20, UTP4, VAC14, VAMP5, VAMP7, VAPA, VAPB, VARS2, VAT1, VDAC1, VDAC2, VDAC3, VEZF1, VGLL3, VIM, VIRMA, VKORC1, VKORC1L1, VMA12, VMA21, VMP1, VPS35, VPS35L, VPS52, VRK2, VTI1A, VTI1B, VTN, WASHC4, WASHC5, WDR1, WDR18, WDR3, WDR33, WDR36, WDR43, WDR75, WFS1, WIZ, WLS, WRN, XIRP2, XPC, XPO1, XPO5, XPO7, XPOT, XRCC5, XRCC6, YARS2, YEATS2, YIF1A, YIF1B, YIPF3, YIPF4, YIPF5, YIPF6, YLPM1, YME1L1, YTHDC1, YY1, YY2, ZBTB1, ZBTB10, ZBTB12, ZBTB14, ZBTB17, ZBTB2, ZBTB20, ZBTB21, ZBTB25, ZBTB26, ZBTB3, ZBTB33, ZBTB34, ZBTB37, ZBTB38, ZBTB39, ZBTB4, ZBTB43, ZBTB44, ZBTB48, ZBTB5, ZBTB6, ZBTB8A, ZBTB9, ZC3H11A, ZC3H14, ZC3H18, ZCCHC7, ZCCHC8, ZDBF2, ZDHHC3, ZEB1, ZFC3H1, ZFP62, ZFP64, ZFPL1, ZFYVE27, ZHX1, ZHX2, ZKSCAN1, ZKSCAN2, ZKSCAN4, ZKSCAN5, ZKSCAN8, ZMAT2, ZMIZ1, ZMIZ2, ZMPSTE24, ZMYM1, ZMYM2, ZMYM3, ZMYM4, ZMYM5, ZMYND11, ZMYND8, ZNF106, ZNF107, ZNF12, ZNF142, ZNF146, ZNF148, ZNF160, ZNF174, ZNF184, ZNF189, ZNF202, ZNF24, ZNF250, ZNF251, ZNF263, ZNF267, ZNF280B, ZNF280C, ZNF280D, ZNF281, ZNF296, ZNF316, ZNF318, ZNF319, ZNF326, ZNF335, ZNF35, ZNF384, ZNF397, ZNF408, ZNF444, ZNF445, ZNF446, ZNF451, ZNF460, ZNF462, ZNF467, ZNF473, ZNF48, ZNF496, ZNF512, ZNF518A, ZNF532, ZNF544, ZNF555, ZNF572, ZNF574, ZNF579, ZNF597, ZNF608, ZNF609, ZNF618, ZNF629, ZNF638, ZNF639, ZNF644, ZNF646, ZNF652, ZNF668, ZNF687, ZNF697, ZNF7, ZNF710, ZNF711, ZNF768, ZNF770, ZNF771, ZNF775, ZNF777, ZNF800, ZNF827, ZNF836, ZNF841, ZSCAN12, ZSCAN21, ZSCAN23, ZSCAN29, ZSCAN31, ZZZ3
Column: 41467_2019_11773_MOESM8_ESM.xlsx-Figure_2C-Unnamed_6
Caption: Source Data

Genes (112): ABRAXAS1, ATAD5, BABAM2, BLM, BRCA1, BRCC3, CBX2, CENPB, CENPC, CENPH, CENPK, CENPN, CENPO, CENPP, CENPQ, CENPU, CHMP4A, CHMP5, DAXX, DDX24, DNTTIP2, E4F1, EBNA1BP2, EME1, ERCC4, EXOSC10, EXOSC2, EXOSC9, FANCM, FTSJ3, GMEB1, H2AC20, H2AC21, H4C1, HIPK1, HSF2, HSPA6, IFI16, ITGB3BP, KCTD15, KIF18A, LMNA, LMNB1, MACROH2A1, MAF, MCM10, MDC1, MIS18A, MIS18BP1, MKI67, MPHOSPH6, MRE11, MTREX, MUS81, MVP, NBN, NFATC2IP, NIFK, NSMCE1, NSMCE2, NSMCE3, NSMCE4A, PIAS2, PIAS3, PIAS4, PML, RACGAP1, RAD18, RAD54L2, RBBP8, RBM4, RMI1, RNF111, SETDB1, SIMC1, SLX4, SLX4IP, SMARCAD1, SMC1A, SMC3, SMC5, SMC6, SP100, SUMO1, SUMO2, TARDBP, TDG, TENT4B, TINF2, TOPORS, TP53, TP53BP1, TPX2, UBA2, UBB, UIMC1, UTP18, WRN, ZBTB12, ZBTB2, ZBTB44, ZCCHC7, ZCCHC8, ZFP62, ZKSCAN4, ZKSCAN8, ZMIZ2, ZNF106, ZNF142, ZNF280B, ZNF496, ZNF668
Column: 41467_2019_11773_MOESM8_ESM.xlsx-Figure_3ABCDE-node1
Caption: Source Data

Genes (122): ABRAXAS1, ARK2N, ATAD5, ATF7IP, BABAM2, BARD1, BLM, BRCA1, BRCC3, CBX2, CENPB, CENPC, CENPH, CENPK, CENPO, CENPP, CENPQ, CENPT, CENPU, CHMP4A, CHMP4B, CHMP5, DAXX, DDX24, E4F1, EBNA1BP2, ERCC1, ERCC4, EXOSC10, EXOSC2, EXOSC5, EXOSC9, FANCM, FTSJ3, GMEB1, GMEB2, H2AC20, H2AC21, H3-3B, H4C1, HDGFL2, HIPK1, HSF2, HSPA6, IFI16, ITGB3BP, KCTD15, KIF18A, KIF23, KNOP1, LMNA, LMNB1, MAF, MDC1, MIS18A, MIS18BP1, MKI67, MORC2, MORC3, MPHOSPH6, MRE11, MTREX, MUS81, NBN, NFATC2IP, NIFK, NSMCE1, NSMCE2, NSMCE3, PATZ1, PIAS3, PIAS4, PML, POLR3E, RAD18, RAD54L2, RBBP8, RBM6, RIF1, RMI1, RNF111, RNF216, SETDB1, SETX, SIMC1, SLX4, SLX4IP, SMARCAD1, SMC1A, SMC3, SMC5, SMC6, SNIP1, SP100, SRBD1, SUMO1, SUMO2, TARDBP, TDG, TINF2, TOPORS, TP53, TP53BP1, TPX2, UBA2, UBB, UIMC1, USP28, UTP18, WRN, ZBTB1, ZBTB2, ZC3H11A, ZCCHC7, ZCCHC8, ZKSCAN1, ZMIZ2, ZNF106, ZNF24, ZNF473, ZNF496, ZSCAN21
Column: 41467_2019_11773_MOESM8_ESM.xlsx-Figure_3ABCDE-node2
Caption: Source Data

Paper: PMC6726658
